Gene lists read by software from the paper's tables and supplementary files (Rummagene). Names were converted to human gene symbols, whatever the organism studied; row order is not kept.

Genes (7): CCR1 CCR5 CCR6 CCR9 CCRL2 CXCR3 CXCR5
Column: 41698_2026_1614_MOESM1_ESM.pdf-30-Unnamed_0

Genes (8): CCR1 CCR5 CCR6 CCR7 CCRL2 CXCR3 CXCR5 CXCR6
Column: 41698_2026_1614_MOESM1_ESM.pdf-30-CCR9

Genes (8): GNLY GZMA GZMB GZMH GZMK GZMM NKG7 PRF1
Column: 41698_2026_1614_MOESM1_ESM.pdf-41-Unnamed_0

Genes (6): KIR2DL1 KIR3DL1 KIR3DL2 KLRC1 LAG3 LILRB1
Column: 41698_2026_1614_MOESM1_ESM.pdf-41-Inhibitory_score

Genes (8): ADORA2A CD300A CD96 HAVCR2 KLRB1 LAIR1 SIGLEC9 TIGIT
Column: 41698_2026_1614_MOESM1_ESM.pdf-41-Unnamed_1

Genes (14): ADORA2A CD300A CD96 HAVCR2 KIR2DL1 KIR3DL1 KIR3DL2 KLRB1 KLRC1 LAG3 LAIR1 LILRB1 SIGLEC9 TIGIT
Column: 41698_2026_1614_MOESM1_ESM.pdf-41-Unnamed_2

Genes (44): COL10A1 COL11A1 COL11A2 COL12A1 COL13A1 COL14A1 COL15A1 COL16A1 COL17A1 COL18A1 COL19A1 COL1A1 COL1A2 COL20A1 COL21A1 COL22A1 COL24A1 COL26A1 COL27A1 COL28A1 COL2A1 COL3A1 COL4A1 COL4A2 COL4A3 COL4A4 COL4A5 COL4A6 COL5A1 COL5A2 COL5A3 COL6A1 COL6A2 COL6A3 COL6A5 COL6A6 COL7A1 COL8A1 COL8A2 COL9A1 COL9A2 COL9A3 FN1 SEMA7A
Column: 41698_2026_1614_MOESM1_ESM.pdf-41-Unnamed_3

Genes (17): CD40LG CDH1 CSPG4 FBN1 IGF1 JAM2 L1CAM LAMA3 LAMC1 MADCAM1 NRG1 PLA2G2A PLAUR SPP1 THBS1 TNC VCAM1
Column: 41698_2026_1614_MOESM1_ESM.pdf-42-Unnamed_3

Paper: PMC13796968
